Paper: PMC8010189
Gene lists read by software from the paper's tables and supplementary files (Rummagene). Names were converted to human gene symbols, whatever the organism studied; row order is not kept.

Column: fonc-11-633950.nxml--Genes
Caption: clinical indicators were significantly related with the hub genes of signature except GALM ( **Table 1**)  The relationship between the risk signature and clinical variables<=65/>65T (P)GALMTGFARBCK1CD44HK3KIF20AIDUAriskScore
Genes (7): GALM, IDUA, RBCK1, KIF20A, TGFA, CD44, HK3
